Paper: PMC3059373
Gene lists read by software from the paper's tables and supplementary files (Rummagene). Names were converted to human gene symbols, whatever the organism studied; row order is not kept.

Column: v1.xml-Table_2-Template
Genes (6): C2, C3, C4A, C5, C6, C7
